Paper: PMC7951088
Source: Rummagene, which extracts columns of genes from supplementary tables. Genes are given as human symbols even where the study used another organism, and not in the table's order.

Column: Table_1.xlsx-AGS-gfp-shSTAT3-_1_5foldhypoM_g-name2
Caption: 1,107 genes, 142 genes predicted to have at least one STAT3 binding elements (SBE, **Supplementary Table S1**)  Click here for additional data file
Genes (746): ABCA2 ABHD16B ACAP3 ACHE ACTB ACTG1 ACTL10 ACTL9 ADAM33 ADAM8 ADAMTSL5 ADAP1 ADAT3 ADGRA1 ADRA2A ADRA2B ADRA2C ADRM1 AGPAT2 AGRN AJM1 AJUBA AKT1 AMH AMIGO3 AMN ANAPC2 ANKRD63 ANKRD9 ANO8 ANTKMT APC2 APOE AQP12B AQP5 ARC ARFGAP1 ARHGAP27 ARHGAP45 ARHGDIA ARHGDIG ARHGEF16 ARHGEF19 ARID3A ARL4D ASIC1 ASIC3 ASPSCR1 B3GALT6 B3GNT7 B3GNT8 B4GALNT4 BAHCC1 BAIAP2 BAIAP3 BARHL1 BARX1 BCAR1 BEGAIN BHLHA15 BHLHE23 BIRC7 BOP1 BORCS6 BRF1 BRICD5 BRSK2 BSG C11orf68 C14orf180 C16orf86 C16orf90 C17orf107 C19orf25 C19orf33 C1QL4 C1QTNF12 C1QTNF5 C1QTNF8 C1orf35 C2CD4C C8G CACNA1H CACTIN CALML3 CALML5 CALY CAMK2N2 CAMSAP3 CAPN15 CAPS CARD9 CASKIN1 CASKIN2 CBARP CBFA2T3 CBX4 CCDC106 CCDC154 CCDC166 CCDC78 CCND1 CCNO CCR10 CD37 CDC34 CDC42BPG CDHR5 CDK5 CDKN1C CEND1 CEP170B CFAP184 CFAP410 CGB1 CGB7 CGB8 CHPF CHRM4 CHRNA10 CHRNA4 CHRNE CHST14 CHTF18 CIAO3 CIC CILP2 CIRBP CISD3 CKB CLCN7 CLDN9 CLEC11A CLIC3 CLPSL2 CLUH CNN2 COA3 COL18A1 COL6A1 COMP CORO1B COX11 COX6A2 COXFA4L2 COXFA4L3 CPNE7 CPTP CRACR2B CREBZF CRELD2 CRIP1 CRIP2 CRYAA CSNK1G2 CTBP1 CTDSP1 CTSD CXCL8 CYBA CYBC1 CYGB CYP21A2 CYP2D7 CYP2W1 DALRD3 DAPK3 DAZAP1 DBNDD1 DDN DEFA1B DEFA5 DEGS2 DGKQ DIPK1B DIRAS1 DLX2 DLX3 DLX4 DMRTB1 DNASE1L2 DND1 DNLZ DOC2A DOK3 DOT1L DPM3 DPP7 DPYSL4 DRAP1 DUOXA2 DUS3L DVL1 DYNLT4 EEF1A2 EEF1D EEF2 EFEMP2 EFNA2 EGFL7 EGFL8 EHBP1L1 ELMO3 EME2 EMX2 EVA1B EVX1 EXOC3L1 EXOC3L4 F2RL3 FAAP100 FAAP20 FAM110D FAM163B FAM174C FAM20C FAM229A FAM43A FASN FASTK FAU FBRSL1 FBXL16 FBXL8 FBXW5 FEV FGF22 FGFR3 FGFRL1 FITM1 FKBP10 FLNC FNDC11 FOXA2 FOXB1 FOXB2 FOXC1 FOXD2 FOXE3 FOXH1 FOXJ1 FRAT2 FREY1 FUOM FUT7 FZD9 FZR1 GADD45A GALNS GALR2 GAMT GAS2L1 GATA2 GATA5 GDF7 GET4 GFUS GFY GGTLC1 GIGYF1 GIT1 GLI4 GLTPD2 GMIP GNB2 GNG13 GP1BB GPBAR1 GPC1 GPER1 GPR146 GPR84 GPS1 GPSM1 GPT GPX4 GRIFIN GRIN1 GRIN3B GRK2 GSE1 GSTP1 GUK1 H1-0 H1-10 H2AC11 H2AC13 H2AC14 H2AC17 H2AC20 H2AC21 H2AZ1 H2BC11 H2BC13 H3C2 H4C3 HAGHL HBA1 HBA2 HBQ1 HCN2 HCRT HELZ2 HES5 HGFAC HGS HIC1 HIGD2A HMG20B HMGB2 HMGN2 HMX1 HMX3 HOXA11 HOXA6 HOXA9 HOXB7 HOXC12 HOXC4 HOXC5 HOXC6 HOXD12 HSD17B8 HSF4 HSPA1A HSPA8 HSPB1 HSPB9 ICAM4 ICAM5 IDUA IFITM3 IGF2 IGFALS IL11 IL25 INPP5E INTS1 IRF7 IRX1 IRX4 ISYNA1 IZUMO4 JAG2 JMJD8 JSRP1 JUNB JUND KCNF1 KCNH2 KCTD11 KDM4B KDM6B KIF26A KISS1R KLHDC8B KLHL17 KMT5C KNDC1 KREMEN2 LAMA5 LBX1 LCN12 LCNL1 LDB3 LDHD LENG9 LFNG LHX3 LHX5 LKAAEAR1 LMF2 LMNTD2 LMTK1 LOC391322 LPAR2 LPCAT1 LRFN4 LRRC10B LRRC14B LRRC26 LRRC45 LY6G5B MAB21L4 MADCAM1 MAFA MAFB MAFK MAMDC4 MAP1LC3A MAP2K7 MAPK15 MAZ MC1R MCRIP2 MCTS2 MED16 MESP1 METRN METRNL METTL26 MFSD6L MGAT4B MIB2 MICALL2 MIDN MLST8 MMP23B MNX1 MPG MPLKIP MROH6 MRPL12 MRPL23 MRPL28 MSLN MSX1 MUC5B MUC6 MXRA8 MYL5 MYO1C MYORG NADK NAGS NAPRT NBEAL2 NCLN NDUFAF3 NDUFAF8 NDUFS7 NEU4 NEUROD2 NEUROG3 NFATC1 NHERF2 NHLRC4 NKAIN4 NKPD1 NKX1-1 NKX2-2 NKX2-3 NKX2-5 NKX6-2 NLRP6 NME3 NNAT NOC2L NOC4L NOL3 NOTCH1 NOXO1 NPB NPDC1 NPLOC4 NPPC NRARP NRN1L NTN3 NUBP2 NUDT16 OGFOD2 OGFR OLFM1 OPLAH OR10H2 OR11H2 OR2A7 OSM OTUD1 OXCT2 OXLD1 PANK4 PANX2 PAQR4 PARD6A PCBP1 PCYT2 PDIA2 PDLIM7 PERM1 PFKL PFN3 PGAP6 PGGHG PHOX2A PHPT1 PIAS4 PIDD1 PIEZO1 PIGQ PIM3 PIP5K1C PITPNM1 PKD1 PKMYT1 PKP3 PLCB3 PLCH2 PLEC PLEKHJ1 PLEKHN1 PLXNB2 PMAIP1 PNPLA2 POLR2E POLRMT POU3F1 PPDPF PPP1CA PPP1R16A PPP1R26 PPP1R27 PRLH PRM2 PROB1 PRR18 PRR22 PRR35 PRR36 PRRT1 PRSS56 PSAPL1 PTBP1 PTGDS PTGER1 PTH2 PTK6 PTP4A3 PTPRCAP PTX4 PUF60 PUSL1 PWWP2B PYCARD PYCR1 PYCR3 PYDC1 QRFP RAB42 RABL6 RAC3 RARRES2 RASD1 RASSF1 RASSF7 RAX2 RBBP8NL RBM38 RECQL4 REEP6 RETN REXO1 RGS11 RGS19 RHBDF1 RHBDL1 RHOT2 RIMBP3B RIMBP3C RIN1 RNF126 RNF151 RNF166 RNF208 RNF224 RPL8 RPP25 RPRML RPS15 RPUSD1 RRAD RXRA S1PR4 SACK1H SAMD11 SAT2 SBF1 SBNO2 SCAMP4 SCARF2 SCGB3A1 SCNN1D SCRIB SCRT1 SCT SCX SDF4 SEMA3B SERP1 SF3A2 SGSH SGTA SH2D6 SHC2 SHH SHISA5 SHISA8 SHROOM1 SIGIRR SIRT7 SIX2 SKI SKOR1 SLC12A7 SLC16A11 SLC16A3 SLC17A9 SLC18A3 SLC25A1 SLC25A10 SLC25A22 SLC25A34 SLC26A1 SLC2A4RG SLC32A1 SLC34A3 SLC39A3 SLC49A3 SLC4A2 SLC6A18 SLC6A19 SLC75A1 SLC9A3 SLCO4A1 SLFNL1 SMIM1 SNAI1 SOX14 SOX15 SOX18 SOX8 SP6 SPATA2L SPHK2 SPMIP6 SPPL2B SPRN SPSB3 SRMS SSBP4 SSTR4 SSTR5 ST8SIA3 STK11 STK25 STUB1 SUSD2 SYNGR2 SYNGR3 SYNPO2L SYT8 SYTL1 TAF1D TAS1R3 TBC1D16 TBL3 TBX2 TCF3 TCIRG1 TELO2 TEPSIN TGFB1I1 TGFBR3L TH THOP1 TIGD3 TIGD5 TIMM13 TINAGL1 TLX3 TMC6 TMEM151A TMEM184A TMEM190 TMEM191B TMEM191C TMEM200B TMEM210 TMEM240 TMEM259 TMEM278 TMEM52 TMEM88 TNFRSF13C TNFRSF14 TNFRSF18 TNFRSF4 TNFRSF6B TNNI2 TNP2 TNXB TONSL TOR4A TP53I13 TPGS1 TPPP TPSAB1 TPSG1 TRABD TRAF7 TRMT2A TRMT61A TRPM5 TSC2 TSPAN4 TSR3 TSSC4 TSSK6 TTYH3 TUBB3 TUSC1 TYMP UBE2I ULK1 UNC119 UNCX UTF1 UTS2R UVSSA VASN VENTX VGF WDR18 WDR24 WDR81 WDR90 WFIKKN1 WNT1 XAB2 XRCC3 ZBTB7A ZDHHC8 ZFP36L1 ZFP41 ZFPM1 ZFTRAF1 ZGLP1 ZMYND10 ZNF469 ZNF512B ZNF598 ZNF703 ZNF747 ZNHIT2 ZNRF4
